Paper: PMC8493116
Gene lists read by software from the paper's tables and supplementary files (Rummagene). Names were converted to human gene symbols, whatever the organism studied; row order is not kept.

Column: Table2.XLSX-Sheet1-gene
Caption: Click here for additional data file
Genes (72): ALB, ALOX12B, ALOX15, ALOX5, ALOXE3, ANGPTL7, ASNS, ATF3, AURKA, BNIP3, CA9, CAV1, CBS, CDKN2A, CDO1, CHAC1, CP, CXCL2, CYBB, DDIT4, DPP4, DUOX1, DUSP1, ENPP2, EPAS1, FANCD2, G6PD, GCLC, GCLM, GDF15, GOT1, GPT2, GPX2, HAMP, HBA1, HELLS, HILPDA, HMOX1, HSPA5, IFNG, IL33, IL6, JDP2, MAP1LC3C, MIOX, NCF2, NOX1, NOX4, NOX5, NQO1, PRKAA2, PROM2, PSAT1, RRM2, SLC1A4, SLC2A1, SLC2A14, SLC39A8, SLC7A11, SLC7A5, SRXN1, STEAP3, STMN1, TF, TFAP2C, TFR2, TLR4, TRIB3, TXNRD1, ZEB1, ZFP36, ZFP69B

Column: Table1.XLSX-Sheet1-id
Caption: Click here for additional data file
Genes (254): ABCC1, ACO1, ACSF2, ACSL1, ACSL3, ACSL4, ACSL5, ACSL6, ACVR1B, AGPAT3, AIFM2, AKR1C1, AKR1C2, AKR1C3, ALB, ALOX12, ALOX12B, ALOX15, ALOX15B, ALOX5, ALOXE3, ANGPTL7, ANO6, ARRDC3, ASNS, ATF3, ATF4, ATG13, ATG16L1, ATG3, ATG4D, ATG5, ATG7, ATM, ATP5MC3, ATP6V1G2, AURKA, BACH1, BAP1, BECN1, BID, BMAL1, BNIP3, BRD4, CA9, CAPG, CAV1, CBS, CD44, CDKN1A, CDKN2A, CDO1, CEBPG, CHAC1, CHMP5, CHMP6, CISD1, CISD2, CP, CS, CXCL2, CYBB, DDIT3, DDIT4, DNAJB6, DPP4, DRD4, DRD5, DUOX1, DUOX2, DUSP1, EGFR, EGLN2, EIF2AK4, EIF2S1, ELAVL1, EMC2, ENPP2, EPAS1, FADS2, FANCD2, FBXW7, FH, FLT3, FTH1, FTL, FTMT, G6PD, GABARAPL1, GABARAPL2, GABPB1, GCH1, GCLC, GCLM, GDF15, GLS2, GOT1, GPT2, GPX2, GPX4, GSS, HAMP, HBA1, HELLS, HERPUD1, HIC1, HIF1A, HILPDA, HMGB1, HMOX1, HNF4A, HRAS, HSD17B11, HSF1, HSPA5, HSPB1, IDH1, IFNG, IL33, IL6, IREB2, ISCU, JDP2, JUN, KEAP1, KLHL24, KRAS, LAMP2, LONP1, LPCAT3, LPIN1, LURAP1L, MAFG, MAP1LC3A, MAP1LC3B, MAP1LC3C, MAP3K5, MAPK1, MAPK14, MAPK3, MAPK8, MAPK9, MIOX, MT1G, MT3, MTDH, MTOR, MUC1, MYB, NCF2, NCOA4, NF2, NFE2L2, NFS1, NGB, NNMT, NOS2, NOX1, NOX3, NOX4, NOX5, NQO1, NRAS, OTUB1, OXSR1, PANX1, PCBP1, PCBP2, PCK2, PEBP1, PGD, PHKG2, PIK3CA, PLIN2, PLIN4, PML, PRDX1, PRDX6, PRKAA1, PRKAA2, PRNP, PROM2, PSAT1, PTGS2, RB1, RELA, RGS4, RIPK1, RPL8, RRM2, SAT1, SAT2, SCD, SCP2, SELENOS, SESN2, SETD1B, SIRT1, SLC11A2, SLC1A4, SLC1A5, SLC2A1, SLC2A12, SLC2A14, SLC2A3, SLC2A6, SLC2A8, SLC38A1, SLC39A14, SLC39A8, SLC3A2, SLC40A1, SLC7A11, SLC7A5, SNX4, SOCS1, SP1, SQSTM1, SRC, SRXN1, STAT3, STEAP3, STMN1, TF, TFAP2C, TFR2, TFRC, TGFBR1, TLR4, TMBIM4, TNFAIP3, TP53, TP63, TRIB3, TSC22D3, TUBE1, TXNIP, TXNRD1, UBC, ULK1, ULK2, VDAC2, VDAC3, VEGFA, VLDLR, WIPI1, WIPI2, XBP1, YWHAE, YY1AP1, ZEB1, ZFP36, ZFP69B, ZNF419

Column: Table3.XLSX-Sheet1-Gene
Caption: Click here for additional data file
Genes (7): CDKN2A, G6PD, RRM2, SLC2A1, SLC7A11, TRIB3, TXNRD1
